Source: Rummagene, which extracts columns of genes from supplementary tables. Genes are given as human symbols even where the study used another organism, and not in the table's order.

Genes (8): ALK, BRAF, EGFR, ERBB2, KRAS, MET, RET, ROS1
Column: CAM4-8-1976.nxml--Target_gene
Caption: cetuximab. It was observed that a marginal increase in the median overall survival of **1**  Targeted therapyEGFRGefitinibAfatinibOsimertinibKRASBRAFHER2METALKCeritinibAlectinibBrigatinib PF06463922 Other ALK inhibitorsROS1RETNTRK

Paper: PMC6536974
